Paper: PMC12479291
Gene lists read by software from the paper's tables and supplementary files (Rummagene). Names were converted to human gene symbols, whatever the organism studied; row order is not kept.

Column: fimmu-16-1623211.nxml-Table_1-Gene_Symbol
Genes (8): HNF1A, FOXA1, STAT3, E2F1, GLUL, PTBP1, ZFX, PKM
